Paper: PMC7013010
Source: Rummagene, which extracts columns of genes from supplementary tables. Genes are given as human symbols even where the study used another organism, and not in the table's order.

Column: 40345_2019_Article_176.nxml--Annotated_gene
Caption: the most variable CpG sites across the epigenome. Methylation at a single CpG site (cg15**2**)  Top 20 CpG sites associated with total LEQ scoresPOU6F2TMC5CHAD; ACSF2PURASLC5A1IBTKSLC22A18AS;SLC22A18FER1L6RP11-748H22.1; TRPC6RP11-235C23.5; FKTNRP4-594I10.2MORF4L1RP11-380D23.2RBM7
Genes (8): FER1L6 IBTK MORF4L1 POU6F2 PURA RBM7 SLC5A1 TMC5
